Paper: PMC12404271
Source: Rummagene, which extracts columns of genes from supplementary tables. Genes are given as human symbols even where the study used another organism, and not in the table's order.

Column: NIHMS2104859-supplement-Table_S1.xlsx-DEGs_in_QTL-human_ortholog_s
Genes (138): ABCA3 ABCF1 ABCG1 ACOX3 ACP5 ADD1 AFAP1 AIF1 AKAP8L ANLN APOL6 ATP6V0C ATP6V1G2 C19orf38 C1QTNF6 C2 C22orf23 CADM1 CBL CD3D CD3E CD3G CDC42EP1 CDON CLCN7 CSF2RB CYTH4 DDAH2 DDR1 DNMT1 DYNC2H1 EGFL8 EHMT2 ELFN2 EMILIN1 EVC EVC2 FAT3 FGD2 FKBP5 FLI1 FNDC4 FPR2 GPAA1 GPSM3 GRAP2 GRIA4 GTPBP1 H1-0 HLA-A HLA-DMA HLA-DMB HLA-E HLA-F ICAM1 IFT172 IFT46 IGSF9B IL10RA IL2RB KDELR3 KIRREL3 LMF1 LSM2 LST1 LTB MAN2B2 MAPK14 MAPRE3 MDC1 MMP25 MSLN MXD4 MYO1F NAALAD2 NCAM1 NCF4 NDUFV3 NEURL1B NICOL1 NLRX1 NME4 NRBP1 PANX1 PDGFB PGLYRP2 PHF1 PKNOX2 PLA2G6 PLEC POLN PPT2 PRKCSH PRRT1 PSMB8 PSMB9 RAC2 RASAL3 REXO2 RGL3 RGMB RGS12 RNF26 RPL3 RPS18 S1PR2 SACK1F SH3BP1 SH3BP2 SIK1 SLC37A2 SLC37A4 SORCS2 SORL1 SOX8 ST14 STK32B SYNGAP1 SYNGR1 TAGLN TAP1 TAP2 TEAD3 TELO2 THY1 TNF TSR3 TTC12 TYK2 UBASH3A UBASH3B UBD UVSSA YWHAH ZNF426 ZNF512 ZNF653 ZNF76
